Gene lists read by software from the paper's tables and supplementary files (Rummagene). Names were converted to human gene symbols, whatever the organism studied; row order is not kept.

Genes (14): IL7, CCL5, IL13, HGF, VEGFA, IL2, IL10, IL5, IL17A, EGF, CCL2, CXCL10, CXCL9, IL15
Column: 1756-0500-7-128.nxml--Unnamed_0
Caption: up to 6 days there were no significant changes in serum levels of IL-1β, IL-**2**  Changes in serum cytokines (pg/mL)IL-1βIL-2IL-5IL-7IL-10IL-13IL-15IL-17TNF-αINF-αINF-γGM-CSFMIP-1αMIP-1βIP-10MIGRANTESMCP-1EGFG-CSFFGFHGFVEGF

Paper: PMC3975856
